Paper: PMC6938636
Gene lists read by software from the paper's tables and supplementary files (Rummagene). Names were converted to human gene symbols, whatever the organism studied; row order is not kept.

Column: 13073_2019_693_MOESM1_ESM.xls-Table_S1-Unnamed_1
Caption: CpGs associated with chronological age at the epigenome-wide significant level (p < 3.6 × **1**)  Additional file 1: Tables S1-S10: Top 1000 autosomal probe associations for chronological age present in both discovery and replication cohorts, using the linear regression model, ranked by discovery P-value. Table headers correspond to Limma TopTable outputs - Table S1. Top 1000 X-linked probe associations for chronological age present in the discovery and replication cohorts, using the linear regression model, ranked by discovery P-value. Table headers correspond to Limma TopTable outputs - Table S2. Top 1000 autosomal probe associations for sex present in both discovery and replication cohorts, using the linear regression model, ranked by discovery P-value. Table headers correspond to Limma TopTable outputs - Table S3. Top 1000 autosomal probe associations for the age-by-sex interaction present in both discovery and replication cohorts, using the linear regression method, ranked by discovery P-value. Table headers correspond to Limma TopTable outputs - Table S4. Top 1000 X-linked probe associations for the age-by-sex interaction present in both discovery and replication cohorts, using the linear regression approach, ranked by discovery P-value. Table headers correspond to Limma TopTable outputs - Table S5. Epigenome-wide significant sites associated with the age-by-sex interaction with concordant effects in the discovery and replication cohorts identified using the conservative mixed-modelling approach - Table S6. GWAS catalogue outputs within 1 Mb of age-by-sex-associated CpGs - Table S7. ARIES mQTLdb output for query containing age-by-sex-associated CpGs - Table S8. KEGG pathway enrichment output for age-by-sex-associated sites - Table S9. GO Term enrichment output for age-by-sex-associated sites - Table S10
Genes (288): ABHD8, ACSS3, ADAMTS20, ADCY8, ADGRL2, ADGRL4, ADORA3, ADRA1D, ADRB1, ALX3, ANGPT4, ANKRD34B, ANKRD34C, ANPEP, ARHGAP22, ARHGAP29, ARHGEF26, ARRDC4, ASCL2, ASIC2, ASXL3, ATP4A, ATP8A2, AVPR1A, B3GNT9, BCL6B, BNC1, BOK, BTBD3, CABP7, CACNG2, CALB1, CBX4, CCDC102B, CCDC85C, CDH8, CDK2AP1, CDYL, CELSR1, CFAP90, CHL1, CHST9, CIART, CILP2, CLDN11, CLEC14A, CLVS2, CLYBL, CNTN4, COL19A1, CPLX3, CRAMP1, CRMP1, DBX2, DCC, DLX5, DMRTA2, DNAH9, DPYSL4, EBF3, ECRG4, EEF1A2, EGLN3, EGR3, ELAVL4, ELOVL2, EN1, EPHA6, EPHA7, ERICH6B, ERRFI1, ESRRG, EVX2, FAM135B, FAM163A, FAM181B, FAM78B, FAT1, FBLL1, FBN2, FBXO39, FEZF2, FGF12, FLRT2, FOXB2, FOXD3, FOXE3, FOXG1, FOXI2, GAL3ST3, GALNT17, GALNT9, GALR2, GATA6, GHR, GPR25, GPR78, GPR83, GREM1, GRIN2C, GSX1, HAS1, HCN1, HMX2, HOXC12, HOXD1, HOXD10, HOXD11, HS3ST2, HS3ST3A1, HS6ST3, HTR6, ID4, ILDR2, IRS2, IRX1, IRX5, ISL1, ISL2, KCNA4, KCNA5, KCNA7, KCNIP4, KCNK12, KCNN2, KCNS1, KDR, KLF14, KLHL14, LAMP5, LHFPL4, LHX8, LIN7A, LINGO2, LMX1A, LMX1B, LRATD1, LRRC71, LUZP2, LVRN, LYPD6, MAGI2, MCAM, MDGA2, MEGF10, MEOX2, MFAP4, MMP14, MSI1, MSX1, MTCL2, MTCL3, MTMR7, MYF6, NBEA, NCAN, NECAB1, NEFM, NETO1, NEUROD1, NFIB, NFIX, NHLRC1, NID1, NKAIN3, NKX6-1, NLGN1, NOL4L, NPNT, NPR3, NPTX2, NPY1R, NR4A2, NTSR2, NXPH1, OCA2, OLIG3, OPRK1, OTP, OTUD7A, OTX2, PARVA, PAX6, PAX9, PDE3A, PDE4C, PDX1, PDZRN3, PENK, PHACTR1, PIEZO2, PLD5, PLIN5, POU2F3, PPM1E, PPP1R14A, PRDM13, PRDM14, PRDM6, PRIMA1, PRLHR, PRMT8, PROX1, PRRT4, PRSS12, PRUNE2, PTPRN, RANBP17, RASEF, RGS20, RGS22, RGS7BP, RIMS1, RIPK4, RIPPLY3, RNF220, ROR2, RPA2, RYR2, SCRT2, SCTR, SFMBT2, SH3GL2, SHANK1, SIM1, SIX6, SKIDA1, SKOR1, SLC12A5, SLC16A8, SLC7A10, SLC7A14, SLC8A2, SLIT2, SLIT3, SLITRK3, SOBP, SOX1, SOX17, SPTBN4, SRRM4, SST, ST8SIA3, STMND1, STXBP5L, SULT4A1, SYNDIG1L, SYNGAP1, SYNGR3, SYPL2, SYT10, SYT7, TBR1, TBX15, TBX18, TBX4, TEAD1, TFAP2A, THSD4, TINCR, TLX3, TM6SF2, TMEM179, TMEM181, TNS3, TP73, TRIL, TRIM15, TRIM44, TRIM59, UCHL1, UNC5C, UNC5D, UNC79, VGF, VSTM2A, XKR4, ZAR1, ZIC1, ZIC2, ZIC5, ZIK1, ZNF454, ZNF578, ZNF608, ZNF629, ZNF787, ZYG11A

Column: 13073_2019_693_MOESM1_ESM.xls-Table_S7-Table_S7_GWAS_Catalog_Output_for_Age-by-Sex-Associations_Probes_within_1Mb_of_Associated_SNP
Genes (41): ARHGAP4, ARHGAP6, ARHGEF9, BCOR, CLDN2, CNKSR2, CYSLTR1, DMD, DUSP9, EDA2R, EFHC2, FMR1, GPC3, GPM6B, GPR101, GPR143, HCFC1, HEPH, HS6ST2, IL13RA1, IRAK1, MAMLD1, MECP2, MPP1, MSN, NAA10, NLGN3, NUDT10, NXF3, OPHN1, P2RY10, PCSK1N, PLAC1, RAI2, SLC25A43, SLITRK4, SMARCA1, SPIN3, STARD8, TBL1X, VSIG4

Column: 13073_2019_Article_693.nxml--Gene
Caption: confounders showed much better control of genomic inflation (lambda values ranging from 0.96 to **1**)  Age, sex, and age-by-sex associations common to discovery and replication cohorts using both linear regression and MOMENT methods. The results shown correspond to the MOMENT outputKLF14ELOVL2TRIM59FAM123CGAGE10FHL1RFTN1DYRK2SMAD2RNPEPL1FIGN
Genes (11): AMER3, DYRK2, ELOVL2, FHL1, FIGN, GAGE10, KLF14, RFTN1, RNPEPL1, SMAD2, TRIM59
